Paper: PMC3737193
Source: Rummagene, which extracts columns of genes from supplementary tables. Genes are given as human symbols even where the study used another organism, and not in the table's order.

Column: pone.0070399.s005.docx-0-Supplementary_Table_S4_Results_of_the_microarray_analysis_Down-regulated_genes_1
Caption: of HERV-K on the other also argues in favour of that possibility (Tables S3, **S4**)  Results of the microarray analysis: Down-regulated genes.(DOCX)  Click here for additional data file
Genes (45): ADORA3 ALDH1A1 ASRGL1 CAMP CD101 CD163L1 CD302 CD36 CD9 CLEC10A CST6 CXCL10 CXCL9 DEFA4 DHRS9 EPHB2 F13A1 FABP3 FCN1 FCN2 FGL2 FOLR2 FUCA1 FXYD6 GPNMB GPR34 HLA-DMB HS3ST2 KCNJ5 LGMN LIPA LRRN3 MNDA MS4A6A MS4A6E PMFBP1 RARRES1 RNASE1 SELENOP STARD13 TCN2 TLR5 TLR7 TREM2 TSPAN4

Column: pone.0070399.s004.docx-0-Supplementary_Table_S3_Results_of_the_microarray_analysis_Up-regulated_genes_1
Caption: including the first ten genes with the highest change in expression are shown in **Tables S3**  Results of the microarray analysis: Up-regulated genes.(DOCX)  Click here for additional data file
Genes (46): ADGRE3 AQP9 ARNT2 C1QTNF1 CA12 CCL20 CCL7 CXCL1 CXCL13 CXCL3 CXCL6 CXCL8 CYP27B1 DNER EREG FPR2 IL1A IL1B IL24 IL36G IL6 INHBA INSM1 MAOA MCEMP1 MMP1 MMP12 MMP14 NAMPT NDP PDPN PI3 PROCR PTGES PTGS2 RETN SERPINB7 SH3PXD2B SLC11A1 SLC16A10 TFPI THBD TM4SF1 TNIP3 TREM1 VCAN
